Source: Rummagene, which extracts columns of genes from supplementary tables. Genes are given as human symbols even where the study used another organism, and not in the table's order.

Genes (11): PGAP1, PIGO, PIGG, PIGV, PIGL, PGAP3, PIGM, PIGA, PGAP2, PIGN, PIGT
Column: 13023_2020_Article_1401.nxml--Genes
Caption: it is not linked with the physical localization of these different PIG/PGAP genes (Table **1**)  Comparison of clinical findings between different PIG/PGAP genes (PIGA, PIGL, PIGV, PIGM, PIGN, PIGO, PIGG, PIGT, PGAP1, PGAP2, PGAP3)MCAHS2HPMRS5GPIBD1HPMRS1MCAHS1HPMRS2MRT53MCAHS3HPMRS3HPMRS4GPIBD9

Genes (8): PIGG, PIGN, PIGV, PGAP2, PIGT, PIGO, PIGW, PIGA
Column: 13023_2020_Article_1401.nxml--Related_diseases

Genes (19): PIGL, PIGN, GPAA1, PIGG, PIGA, PIGQ, PIGP, PIGO, PGAP3, PGAP1, PIGS, PGAP2, PIGV, PIGH, PIGY, PIGC, PIGT, PIGM, PIGW
Column: 13023_2020_1401_MOESM1_ESM.xlsx-Sheet1-Supp_Table_1_The_genotype_and_the_clinical_data_of_PIG_PIGP_genes
Caption: The whole biosynthetic pathway involves at least **1**  Additional file 1: Supplementary Table S1. The genotype and the clinical data of PIG/PIGP genes

Paper: PMC7254680
